Paper: PMC12008580
Gene lists read by software from the paper's tables and supplementary files (Rummagene). Names were converted to human gene symbols, whatever the organism studied; row order is not kept.

Column: main.nxml-Table_5-Primers_human
Genes (5): GAPDH, VIM, SNAI2, SOX2, POU5F1
